Gene lists read by software from the paper's tables and supplementary files (Rummagene). Names were converted to human gene symbols, whatever the organism studied; row order is not kept.

Genes (22): P2RY2 PTPRJ PTAFR PTGIR GNB3 GP5 ADRA2A P2RY12 FERMT3 CD40 PECAM1 GP6 ITGA2B HTR2A ITPR1 TBXA2R PEAR1 GP1BB P2RY1 GP9 ITGB3 CD36
Column: ijms-18-02678.nxml--Gene
Caption: The target for genotyping consisted of 26 genes (**Table 3**)  List of sequenced genes involved with the platelet membrane functionsP2RY2P2RY12P2RY1ITGB3ITGA2BGP5GP9GP6GP1BαGP1BBITGA2 (GPIa)ADRA2ATBXA2RHTR2AF2R (PAR-1)F2RL3 (PAR-4)PEAR1GNB3CD148ITPR1CD36CD40EPR1PECAM-1FERMT3PTAFRPTGIR

Paper: PMC5751280
